Paper: PMC12800067 (part 3 of 6)
Source: Rummagene, which extracts columns of genes from supplementary tables. Genes are given as human symbols even where the study used another organism, and not in the table's order.

Column: 41467_2025_67154_MOESM2_ESM.xlsx-Supplementary_Data_5-Unnamed_7
Genes (2040): AAGAB AARS1 ABCA1 ABCA13 ABCA5 ABCB7 ABCC4 ABCD4 ABHD13 ABHD16A ABHD17B ABRACL ACAA1 ACAA2 ACBD6 ACKR3 ACO1 ACOT13 ACSL4 ACSL6 ACSS1 ACTB ACTMAP ACTR6 ACYP1 ADAM10 ADAMTS1 ADAMTS10 ADAMTS6 ADAMTS7 ADAMTSL1 ADCK1 ADCY3 ADCYAP1R1 ADD1 ADH5 ADM ADSL ADSS1 AEBP2 AGK AGPAT4 AHCYL1 AK4 AK7 AKAP1 AKAP5 AKAP8L AKR1A1 AKR1C1 AKR7A2 AKT2 ALDH7A1 ALG14 ALKBH2 ALYREF AMER2 AMIGO2 AMN1 AMOTL1 AMPH ANAPC15 ANGPT1 ANK2 ANKRD27 ANKRD29 ANKRD36C ANKRD37 ANKRD6 ANKS6 ANOS1 ANXA5 ANXA6 AP2M1 AP3S1 APAF1 APEX2 APMAP APOLD1 APPL2 ARF4 ARF5 ARFIP1 ARHGAP10 ARHGAP17 ARHGAP18 ARHGAP28 ARHGEF1 ARHGEF11 ARHGEF2 ARHGEF6 ARID3A ARID5B ARL10 ARL13B ARL2 ARL4A ARL5B ARLN ARMC1 ARMCX1 ARMCX2 ARMH4 ARRDC4 ARVCF ARX ASB18 ASCL1 ASH1L ASL ASPHD2 ASXL3 ATF3 ATG4B ATG7 ATIC ATN1 ATOSB ATOX1 ATP10D ATP1A2 ATP1B1 ATP2B1 ATP5F1A ATP5F1D ATP6V0A1 ATP6V1B2 ATP7A ATP8A1 ATP9A ATPAF1 ATXN10 ATXN2L ATXN7L3 AVEN AVIL AXIN2 B2M B3GALNT2 B3GALT5 BACH2 BAD BAG1 BAG2 BAMBI BARD1 BARHL2 BBS12 BCAP29 BCAS4 BCAT1 BCAT2 BCHE BCKDHB BCL2 BCL7A BCL7C BDH2 BEND7 BEX1 BFAR BHLHE22 BIRC5 BMI1 BMP5 BNIP1 BNIP3 BOLA1 BORA BPNT2 BRCA2 BRCC3 BRD10 BRD3 BRI3BP BRINP3 BTBD8 BTF3L4 BTG1 BTG2 BTRC C12orf75 C14orf132 C18orf32 C1QBP C1QTNF4 C1orf21 C1orf35 C1orf50 C1orf53 C1orf54 C22orf39 C2CD2 C2orf68 C2orf80 C3orf62 C5orf22 C6orf120 C6orf62 C9orf40 CA13 CA2 CACHD1 CACNA1A CACNA2D1 CACNG7 CALR CAMK1 CAMK1D CAMK2N1 CAMK2N2 CAP2 CAPN2 CAPNS1 CAPRIN1 CAPZA2 CAPZB CARF CARMIL1 CASK CASZ1 CBARP CCDC102B CCDC149 CCDC3 CCDC30 CCDC34 CCDC74A CCDC88C CCDC90B CCDC97 CCHCR1 CCN1 CCN2 CCNB1 CCNB1IP1 CCNB2 CCS CD24 CD320 CD47 CD55 CD63 CD70 CD74 CD81 CD9 CDC14A CDC14B CDC34 CDC42EP1 CDC42EP3 CDC73 CDCA5 CDH2 CDH8 CDK5 CDK6 CDK8 CDKL2 CDKN1A CDKN1C CDON CDR2 CDYL CEBPD CELF2 CELSR1 CELSR2 CENATAC CEND1 CENPC CENPH CENPM CENPV CEP126 CEP131 CEP162 CEP44 CEP68 CEP83 CERK CERS5 CES2 CFAP263 CFAP276 CFAP68 CFAP92 CFAP96 CHAMP1 CHCHD5 CHCHD6 CHD4 CHMP2B CHMP3 CHMP5 CHN1 CHST11 CIAO3 CIART CIB1 CIBAR1 CIBAR2 CIP2A CITED1 CLCN4 CLCN7 CLIC1 CLIP1 CLK1 CLK4 CLTB CLU CLUH CMTM3 CMTM7 CNFN CNKSR2 CNOT12 CNPPD1 CNPY1 CNTN1 CNTN2 CNTN3 COA1 COA3 COA7 COG6 COL11A1 COL26A1 COL2A1 COL4A1 COL4A2 COL4A5 COL4A6 COL9A1 COLGALT1 COLGALT2 COMMD3 COMTD1 COPS8 COQ10B CORO1C CORO2B COTL1 COX17 COX18 COX20 CPAMD8 CPAP CPE CPNE4 CPNE8 CPT1A CPVL CRABP1 CRACD CRADD CRB2 CREB3L4 CREB5 CREBRF CREG1 CRIM1 CRIP1 CRIP2 CRNKL1 CROT CRTAP CRYBA1 CRYGC CSDE1 CSGALNACT2 CSNK1E CSNK1G1 CSPG5 CSRP2 CST3 CTDSP1 CTDSP2 CTNNA2 CTNNB1 CTNND2 CTSD CTTNBP2 CUEDC1 CUTC CUX2 CWC22 CXCL14 CYB5B CYBA CYC1 CYCS CYP26B1 CYP46A1 CYP4V2 CYP51A1 CYP7B1 CYYR1 DAAM1 DACH1 DAP DAZAP1 DBI DBNDD2 DCAF1 DCAF15 DCAF5 DCAF6 DCAF7 DCC DCK DCP1A DCX DDAH2 DDHD1 DDHD2 DDI2 DDOST DDR1 DDT DDX17 DDX24 DDX3Y DEGS1 DEMA1 DENND11 DENND1B DENND5B DHCR24 DHCR7 DHFR DHRS4 DHX32 DHX9 DIP2C DIPK2A DIRAS1 DISP1 DIXDC1 DLGAP4 DMAP1 DMBX1 DMD DMPK DMTF1 DMTN DNAAF2 DNAH11 DNAH14 DNAH6 DNAI3 DNAJC12 DNAJC15 DNAJC8 DNALI1 DNER DNM3 DNMT3B DOC2B DOCK6 DOP1A DPPA4 DPY19L1 DPYSL2 DPYSL3 DPYSL4 DPYSL5 DRC10 DRC4 DSEL DSTN DUSP1 DUSP15 DUSP19 DUSP22 DUSP3 DUSP4 DUSP6 DUSP7 DYM DYNC1H1 DYNC2LI1 DYRK1A E2F6 EBF1 EBLN2 EBP ECHDC3 EDEM2 EDIL3 EEF1A2 EEF2KMT EEPD1 EFNA3 EFNB1 EFS EGF EGFL7 EGR1 EGR2 EIF1AY EIF1B EIF2D EIF3K EIF4EBP3 EIF5A ELAPOR1 ELAPOR2 ELAVL2 ELAVL3 ELAVL4 ELK4 ELMO1 ELMO2 ELMOD1 ELN ELOC ELOVL1 ELOVL2 EMB EMC10 EMC4 EMD EMID1 EMILIN3 EML4 EML5 EMP2 EMP3 EMSY EMX2 EN1 EN2 ENC1 ENDOD1 ENO1 ENOPH1 ENPP2 ENSA EPB41L3 EPB41L4B EPDR1 EPHA3 EPHA5 EPHA7 EPHB1 EPHB6 EPOR EPS8 EPS8L1 ERBB4 ERP29 ERRFI1 ERV3-1 ESRRG ETAA1 ETFB ETNK1 ETS1 ETS2 ETV1 ETV4 EVA1B EWSR1 EXOSC1 EXOSC5 EXOSC7 EYA4 EZH2 EZR F11R F2R F3 FABP5 FABP7 FAM107A FAM114A1 FAM124A FAM131B FAM13C FAM162A FAM171B FAM181A FAM199X FAM20B FAM217B FAM227A FAM241B FAM43A FAM81A FANCF FANCM FARP1 FAT3 FAT4 FAXDC2 FBL FBLIM1 FBLN5 FBN2 FBXL13 FBXL17 FBXL19 FBXL7 FBXO17 FBXO2 FBXO21 FBXO3 FBXO33 FBXO7 FBXO9 FCHSD1 FEM1C FER FERMT2 FEZ2 FGF12 FGF13 FGF18 FGF19 FGF8 FGF9 FGFBP3 FGFR2 FGFR3 FGFRL1 FHIT FHL2 FIBP FIGN FIGNL2 FIP1L1 FIS1 FKBP9 FKBPL FKTN FLRT1 FLRT2 FN1 FNDC3A FOXA1 FOXB1 FOXD1 FOXJ1 FOXN3 FOXO1 FOXP1 FPGT FRA10AC1 FRAS1 FRAT2 FRRS1L FRY FSAF1 FSCN1 FSIP2 FSTL5 FTL FUCA1 FUT8 FUT9 FXYD5 FXYD7 FYN FZD2 FZD7 FZD9 G0S2 G3BP2 GAA GABBR1 GALNT10 GALNT12 GAMT GAP43 GAPDH GARIN5A GAS6 GAS7 GATC GATD1 GBX2 GCDH GCHFR GCLM GCNT2 GDF10 GDPD1 GEMIN2 GEMIN7 GFM1 GGA2 GGCT GGH GK GLB1 GLI3 GLIPR2 GLIS3 GLUD1 GLUL GMPS GNAI1 GNAO1 GNAQ GNAS GNB5 GNG11 GNG2 GNPDA1 GNPTAB GOLGA5 GOLGA7 GOLPH3L GOLT1B GPANK1 GPATCH4 GPC2 GPC4 GPC6 GPHRB GPI GPN2 GPR180 GPRC5C GPS2 GPX7 GPX8 GRAMD1A GRAMD1B GRAMD1C GREB1 GRIA2 GRID2 GRIN2A GRIN2D GRIP2 GRK5 GRPEL2 GSE1 GSN GSPT2 GSTCD GSTM3 GTF2E2 GTF2H1 GTF3C3 GTPBP4 GTSE1 GUCY1A2 GUSB GYPC GYS1 H2BC8 HACE1 HAS2 HAT1 HBEGF HCFC1R1 HDAC4 HDAC9 HDHD5 HECTD2 HECTD4 HEG1 HELLS HELZ HES1 HES5 HES6 HEY2 HHIP HIP1R HK2 HLA-A HLA-B HLA-C HMCES HMGA2 HMGB3 HMGN2 HMGN3 HNRNPA2B1 HNRNPD HNRNPH2 HNRNPK HNRNPM HNRNPU HOMER3 HPCAL1 HPRT1 HRC HRK HS3ST3B1 HS6ST1 HSD11B1L HSPA12A HSPB1 HUNK HYAL2 HYDIN HYI IBTK ICA1 ICMT ID1 ID3 IDH2 IDH3A IER5L IFI6 IFITM2 IFT27 IFT57 IFT74 IFTAP IGBP1 IGF1R IGFBP2 IGSF9B IKBIP IKZF2 IL17RD ILKAP IMMP2L IMMT IMPACT ING1 ING2 ING3 ING5 INO80 INPP5D INPP5F INSIG1 INTS14 INTU IQGAP2 IRAK1BP1 IRF1 IRF3 IRX5 ISCA1 ISOC2 ISYNA1 ITGB1 ITGB1BP1 ITM2A ITPR2 ITPRID2 ITPRIP ITSN1 IVNS1ABP JARID2 JKAMP JPH4 JPT1 KATNBL1 KCNG1 KCNH1 KCNJ6 KCNK10 KCNMA1 KCNMB3 KCNMB4 KCNQ3 KCNT2 KCTD10 KCTD6 KDM3A KDM5B KDM6B KHDRBS3 KHK KIAA0586 KIAA1586 KIAA1671 KIF1B KIF21A KIF27 KIF2C KIF5A KIRREL2 KIT KLF6 KLF7 KLHL13 KLHL14 KLHL27 KMT2D KNDC1 KPNA2 KPTN KRABD5 KTN1 LACTB2 LAMA1 LAMA4 LAMP1 LARGE1 LATS1 LBH LDB2 LDHA LDLR LDLRAD4 LEF1 LEPROTL1 LETMD1 LGALS1 LGI2 LGI4 LHPP LIG4 LIMA1 LITAF LMO1 LMO3 LMO4 LMX1B LNPK LOC102724023 LOC400499 LOX LPAR6 LPGAT1 LRBA LRCH2 LRIG1 LRIG3 LRP1B LRP2BP LRP4 LRP5 LRR1 LRRC10B LRRC24 LRRC27 LRRC4C LRRC58 LRRC75A LRRC8B LRRC9 LRRCC1 LRRN3 LRRTM2 LRTM3 LSAMP LSM4 LSR LTA4H LTBP1 LUC7L3 LY6E LYPLA1 MAB21L1 MAB21L2 MACF1 MAF MAGED1 MAGEH1 MAGEL2 MALT1 MAN2A2 MANEA MANEAL MAP1A MAP1B MAP2 MAP2K6 MAP3K4 MAP3K9 MAP7 MAP9 MAPK11 MAPK15 MAPK8IP2 MAPKAPK3 MARCKS MARK4 MASP1 MAST3 MAT2B MBNL2 MCC MCF2L MCM4 MCM5 MCRIP1 MCTP1 MDGA1 MECOM MECR MEF2C MEGF10 MEGF9 MEIS2 MEIS3 MELK MEN1 MEST METRN METRNL METTL1 METTL26 METTL4 MEX3A MEX3B MFF MFSD2A MGME1 MGMT MGST1 MGST3 MIB1 MICAL3 MICOS10 MIDN MIER1 MKRN1 MLEC MLLT11 MMAB MMP16 MMP24OS MMRN1 MORC2 MOSPD3 MPG MPHOSPH9 MPI MPV17L MRI1 MRPL34 MRPS7 MSI2 MSL2 MSN MSRB2 MSRB3 MSX1 MT2A MT3 MTA3 MTCL1 MTF1 MTF2 MTFP1 MTFR2 MTG1 MTHFS MTMR2 MTRES1 MTSS1 MTURN MTUS1 MTX2 MUSTN1 MXD4 MXI1 MXRA8 MYBPC1 MYL6 MYO1B MYO9A MYO9B MYT1 N4BP3 NAA35 NAA38 NAALADL2 NABP2 NADK2 NALF1 NANP NAPG NAV3 NAXE NBEA NCALD NCAM2 NCAN NCK2 NCKAP5 NCOA7 NCOR2 NCS1 NDNF NDST3 NDUFA11 NDUFAF8 NDUFB1 NDUFC1 NDUFS4 NDUFS5 NEBL NECAB2 NEDD9 NEFM NEK9 NELFCD NELL2 NENF NES NETO2 NEUROD4 NEXMIF NEXN NFATC4 NFIC NFKBIB NGEF NHS NHSL1 NHSL2 NHSL3 NICOL1 NINL NIPBL NIPSNAP1 NIPSNAP3A NKAIN2 NKAIN3 NKAIN4 NKAP NKD1 NKX2-2 NKX6-1 NKX6-2 NMB NME2 NMNAT2 NMU NNAT NOTCH3 NOTCH4 NPAS3 NPC2 NPM3 NPTX1 NPTXR NPY NQO2 NR2E1 NR2F1 NR2F6 NREP NRIP3 NRP2 NSG1 NSMCE1 NSMCE4A NSUN6 NT5C NTN1 NTN4 NTNG1 NTNG2 NTRK2 NTS NUCKS1 NUDT11 NUDT15 NUF2 NUTF2 NVL NXPE3 NYAP2 OARD1 OAZ2 OCEL1 OCIAD2 ODC1 OGFOD2 OGFOD3 OGG1 OLFM3 OLIG1 OMA1 OPRK1 OPTN OR5AU1 ORAI2 ORC1 ORC3 ORC5 OS9 OSBPL3 OSBPL6 OSGEP OTUD5 OTX1 OTX2 OXCT1 OXR1 P4HA1 P4HB PABPN1 PACC1 PACSIN3 PAG1 PAIP1 PALM2AKAP2 PAM PANX1 PARD3 PARD3B PARD6A PARK7 PARP14 PARVA PATJ PAX5 PAX8 PBX3 PCBD1 PCBP4 PCDH10 PCDH19 PCDHB10 PCDHB11 PCDHB2 PCDHB5 PCDHB9 PCDHGB6 PCGF2 PCK2 PCP4 PCSK1N PCSK2 PCSK4 PCSK5 PCSK6 PCYT1B PDE1A PDE3A PDE4D PDE7A PDE8A PDGFD PDGFRB PDHA1 PDIA3 PDIA5 PDK1 PDK4 PDPN PDZD4 PELI1 PELI2 PELO PENK PERP PEX10 PFAS PFDN2 PFKFB3 PFKL PFKP PFN2 PGAP3 PGK1 PGM1 PGM5 PGRMC2 PHACTR3 PHB1 PHF23 PHKB PHLDB1 PHLDB2 PHPT1 PHYH PIAS2 PIAS3 PIERCE2 PIGP PIM1 PIP5K1B PITRM1 PJA1 PKDCC PKIB PKM PKP2 PLAA PLAGL1 PLCB1 PLCB3 PLCD1 PLD3 PLEKHA5 PLEKHA6 PLEKHG1 PLEKHG4B PLEKHH1 PLEKHO1 PLIN2 PLK2 PLOD2 PLP1 PLPP3 PLPP5 PLPPR5 PLSCR1 PLXNB1 PLXNC1 PMAIP1 PMF1 PNKD PNMA1 PNMA6A PNN PNPLA4 PNPO POGLUT3 POLD2 POLE2 POLR1A POLR1G POLR1H POLR2E POLR2H POLR2J3 POLR2L POLR3E PON2 POR POTEF POTEI POU3F1 POU3F2 POU3F4 PPFIA2 PPHLN1 PPIA PPIB PPIC PPIL2 PPIL3 PPP1CB PPP1R14B PPP1R14C PPP1R17 PPP2R1B PPP2R3B PPP2R5B PPP4C PPP6R2 PQBP1 PRDM10 PRDM11 PRDM16 PRDM5 PRDM8 PRDX4 PRELID3A PREPL PREX1 PRH1 PRIMA1 PRKAB1 PRKAB2 PRKAR2A PRKCE PRKCZ PRKD2 PRKDC PRKG1 PROCA1 PROM1 PRP4K PRPF19 PRPS2 PRR13 PRR5 PRRC1 PRRG1 PRSS35 PRTFDC1 PRTG PRXL2A PRXL2B PSAT1 PSEN1 PSIP1 PSMC2 PSMC3 PSME3IP1 PSMG2 PTCH1 PTCH2 PTCHD1 PTGDS PTGFRN PTGR1 PTK7 PTN PTPRM PWWP3A PXDC1 PXMP2 PYGB PYGL PYROXD1 QKI QNG1 QTMAN R3HCC1 RAB11FIP1 RAB11FIP3 RAB11FIP4 RAB22A RAB2A RAB2B RAB30 RAB32 RAB33A RAB38 RAB3C RAB3IP RABGAP1 RAC3 RAD21 RAD50 RALGAPA2 RALGDS RALGPS2 RANBP17 RANGRF RAP1B RAP2B RAPGEF1 RASA4 RASAL2 RASD1 RASL10B RASSF10 RASSF2 RASSF4 RBBP8 RBKS RBM14 RBM24 RBM3 RBMS3 RBPJ RBPMS2 RCL1 RCN1 RCOR1 RELCH RENBP REV3L RFC2 RFT1 RFX1 RFX3 RFXANK RGMA RGMB RGS16 RGS2 RHBDF1 RHOBTB1 RHOBTB3 RHOH RHPN2 RIC3 RIC8B RIMKLA RIMS1 RIMS4 RIT2 RMND1 RMP24 RNASEH2B RND3 RNF111 RNF115 RNF130 RNF141 RNF145 RNF152 RNF157 RNF220 RNF24 RNF44 RNPEP ROBO1 ROBO2 ROR1 RORA RPAIN RPL39L RPL41 RPRML RPS15 RPS27L RRAGD RRBP1 RRM2B RSL24D1 RSPO1 RTL8B RUNX1T1 RUSC1 RUSC2 RUVBL1 RXRB S100A13 S1PR1 SAE1 SALL1 SALL4 SAMD5 SAT1 SATB1 SBF1 SCAMP5 SCOC SCRG1 SCRIB SCUBE2 SDC2 SDHAF4 SEC11C SEC61A1 SEMA3C SEMA5B SEMA6A SEMA6B SEMA6C SEMA6D SENP2 SEPHS2 SEPSECS SEPTIN3 SEPTIN4 SEPTIN6 SEPTIN7 SERF2 SERGEF SERPINE2 SERPINI1 SESN3 SETBP1 SETD3 SETD7 SEZ6L2 SFPQ SFRP1 SGIP1 SGK3 SGPL1 SH3PXD2B SHARPIN SHF SHH SHISA9 SHISAL1 SHMT1 SHOX2 SIL1 SIM2 SINHCAF SIX3 SLC16A10 SLC16A14 SLC16A2 SLC1A3 SLC22A23 SLC25A16 SLC25A37 SLC25A40 SLC26A2 SLC29A3 SLC2A1 SLC2A4RG SLC2A8 SLC35B2 SLC35B3 SLC35C1 SLC35D2 SLC35G2 SLC38A1 SLC3A1 SLC41A1 SLC44A5 SLC45A3 SLC46A1 SLC4A7 SLC4A8 SLC67A1 SLC6A1 SLC6A15 SLC6A8 SLC75A1 SLC7A11 SLC7A5 SLCO1C1 SLCO3A1 SLCO5A1 SLIT2 SMAD1 SMAD9 SMARCA4 SMC6 SMDT1 SMIM10L2A SMIM14 SMKR1 SMOC1 SMYD3 SNCA SNCAIP SNCG SNRNP27 SNRNP40 SNRPD3 SNRPN SNTA1 SNTG1 SNUPN SNW1 SNX2 SNX25 SNX3 SNX32 SNX7 SOCS4 SOHLH2 SORBS2 SOX11 SOX12 SOX13 SOX2 SOX3 SOX4 SOX6 SOX8 SP5 SP8 SP9 SPAG6 SPAG9 SPARC SPARCL1 SPATA13 SPATA7 SPATS2L SPECC1 SPG21 SPIN1 SPINDOC SPRED1 SPRED2 SPRING1 SPRY1 SPRY2 SPRY4 SPSB4 SPTSSA SQLE SREK1IP1 SRGAP1 SRGAP2C SRP68 SRPRA SRRM4 SRSF1 SRSF2 SRSF9 SRY SSH2 SSX2IP ST3GAL1 ST3GAL4 ST6GAL1 ST6GAL2 ST6GALNAC3 ST6GALNAC5 ST8SIA1 ST8SIA4 STAG1 STAMBPL1 STARD13 STARD3NL STARD4 STAT5B STC1 STC2 STK17A STK17B STK26 STK3 STK32A STK32C STK39 STMN3 STN1 STRA6 STX2 STXBP4 STXBP6 SUCO SULF2 SUMO3 SUN1 SUN2 SUPT20H SV2C SVIL SYCE1L SYCP2L SYNGR1 SYP SYS1 SYT1 SYT17 SYT2 SYT4 SYT7 SYTL2 TACR3 TADA2B TAF1B TAFA4 TAL2 TALDO1 TAPBP TASOR TATDN3 TCEAL2 TCEAL3 TCEAL4 TCEAL5 TCEAL7 TCF4 TCF7L2 TCIM TCN2 TCTN1 TEAD3 TENM1 TENM2 TENM3 TENM4 TENT4B TENT5A TEX10 TFDP1 TFDP2 TFF3 TFG TFPI2 TFRC TGFBR1 THAP11 THSD4 THYN1 TICAM2 TIFA TIMM10 TIMM10B TIMM13 TIMP1 TK2 TKTL1 TLE1 TLE3 TLE4 TLE5 TLL1 TLL2 TM2D3 TMBIM4 TMED2 TMEFF1 TMEM106C TMEM109 TMEM132B TMEM14B TMEM150C TMEM161A TMEM167B TMEM168 TMEM169 TMEM18 TMEM190 TMEM203 TMEM209 TMEM230 TMEM256 TMEM260 TMEM35A TMEM38B TMEM39B TMEM44 TMEM50B TMEM52 TMEM59L TMEM63B TMEM94 TMSB10 TMSB15B TNFRSF10D TNFSF9 TNIK TNKS2 TNNI3 TNNT1 TNRC6C TOM1L1 TOMM20 TOMM34 TOP2A TOP2B TOX TOX2 TP53BP2 TP53I11 TP53INP1 TPI1 TPM1 TPM2 TPST1 TRAF4 TRAM1 TRH TRIB2 TRIM16 TRIM2 TRIM24 TRIM36 TRIM45 TRIM5 TRIM71 TRIO TRIP6 TRMT13 TRMT1L TRMT61A TROAP TRPC4 TRPM3 TRPS1 TRUB1 TSC22D3 TSC22D4 TSEN34 TSPAN18 TTC12 TTC3 TTC39B TTF1 TTLL4 TUBA1A TUBA1B TUBA1C TUBB3 TUBB4A TUBB6 TUBGCP2 TUSC1 TUSC3 TVP23C TXN TXNDC15 TXNIP TXNRD2 TYMS UBALD1 UBASH3B UBE2E3 UBE2J1 UBE2L6 UBE2Q2 UBE3D UBE4B UBXN4 UCHL1 UCKL1 UGCG ULK1 UNC79 UPP1 UQCC6 URM1 USP13 USP15 USP16 USP2 USP3 USP31 USP43 UST UTP20 UXT VAMP5 VAPA VASH2 VASN VAT1 VAT1L VAV2 VCAN VCL VGLL3 VKORC1 VPS37A VPS45 VRK2 VSIG10L2 VTA1 VWA1 VWC2 WARS2 WASF1 WBP2 WDFY2 WDHD1 WDR1 WDR45 WDR49 WDR5 WDR86 WEE1 WLS WNK1 WNK2 WNT2B WNT3 WNT4 WNT7B WSB1 WSCD1 WWP1 WWTR1 XPA XRCC4 YBEY YJU2 YJU2B YRDC YTHDF2 YWHAZ ZBED8L ZBTB18 ZBTB26 ZBTB41 ZBTB47 ZC2HC1A ZC3H12C ZC3H6 ZC3HAV1 ZCCHC7 ZDBF2 ZDHHC12 ZDHHC16 ZDHHC3 ZDHHC4 ZFHX2 ZFHX4 ZFP28 ZFP36L1 ZFP36L2 ZFP82 ZFPM2 ZFTA ZFYVE27 ZFYVE9 ZIC1 ZIC3 ZIC4 ZKSCAN1 ZKSCAN7 ZMAT1 ZMAT5 ZMIZ1 ZNF100 ZNF107 ZNF138 ZNF148 ZNF154 ZNF219 ZNF22 ZNF232 ZNF254 ZNF260 ZNF273 ZNF277 ZNF280B ZNF280D ZNF283 ZNF292 ZNF326 ZNF33B ZNF391 ZNF395 ZNF445 ZNF48 ZNF484 ZNF503 ZNF511 ZNF530 ZNF546 ZNF563 ZNF565 ZNF580 ZNF626 ZNF695 ZNF7 ZNF704 ZNF706 ZNF717 ZNF724 ZNF726 ZNF730 ZNF737 ZNF738 ZNF74 ZNF747 ZNF766 ZNF771 ZNF774 ZNF776 ZNF785 ZNF800 ZNF805 ZNF814 ZNF844 ZNF91 ZNRF3 ZSCAN18 ZWINT ZXDB ZYX

Column: 41467_2025_67154_MOESM2_ESM.xlsx-Supplementary_Data_5-Neuron
Genes (1376): AACS AATF ABHD17C ABHD5 ACAA2 ACTB ACTG1 ACTR1B ACTR3 ADA2 ADARB1 ADCY1 ADCYAP1 ADD2 ADGRA3 ADGRB1 ADGRV1 AEBP1 AFDN AFF1 AFF2 AGAP1 AGAP2 AGL AIFM1 AKAP12 AKAP17A AKAP8L AKIRIN2 AKR7A2 ALG12 ALG14 ALG5 AMER2 AMH AMOTL1 AMOTL2 AMT AMZ2 ANAPC11 ANAPC15 ANKRA2 ANKRD12 ANKRD13A ANKRD37 ANKS1B ANP32B ANP32E ANXA2 ANXA5 AP1S2 AP5M1 APAF1 APBB3 APCDD1 APEX1 APOO APP ARF3 ARFGAP1 ARFGAP3 ARHGAP15 ARHGAP26 ARHGEF26 ARID3B ARID5B ARL2 ARL4A ARL4C ARL5A ARL6IP5 ARLN ARMC2 ARMH4 ARRDC3 ARRDC4 ARX ASAH1 ASAP3 ASB6 ASGR1 ASIC1 ASPHD2 ATAD2 ATF5 ATG4D ATIC ATP1B3 ATP2B1 ATP5F1D ATP5MF ATP5MG ATP6V0C ATP6V0D1 ATP6V1C1 ATP6V1G1 ATP8A1 ATPAF2 ATRIP B3GALNT1 B3GAT1 B4GALT3 BACC1 BAG1 BAHCC1 BAIAP2 BARD1 BARHL1 BARHL2 BBC3 BCAP29 BCAS2 BCKDHB BCL11B BCL7C BCOR BEGAIN BICRAL BLOC1S1 BNIP3 BNIP3L BORCS8 BRD4 BRINP3 BRIX1 BSN BTBD1 BTBD17 BTBD8 BTD BTG1 BTG2 C11orf87 C12orf57 C17orf100 C1QL2 C1QL3 C1QTNF4 C1orf21 C1orf53 C1orf54 C9orf72 CA10 CAB39 CACHD1 CACNA1G CACNA2D1 CACNB4 CACNG3 CACNG4 CACNG8 CACUL1 CADM2 CADPS CALB1 CALM1 CALM3 CALR CAMK1D CAND1 CAPNS1 CAPS2 CAPZA2 CARF CARS2 CASC3 CASP3 CBARP CBLN1 CCDC144A CCDC148 CCDC160 CCDC174 CCDC184 CCDC25 CCDC28B CCK CCND2 CCNJ CCNL1 CCNT1 CCS CCT4 CD47 CD63 CDC37L1 CDH4 CDIP1 CDK17 CDK6 CDKAL1 CDKN1A CDKN1C CDKN2AIP CDKN2D CDYL CEBPZOS CELF2 CELF4 CELF5 CEP162 CFAP298 CFAP36 CFLAR CHCHD10 CHD3 CHD4 CHD7 CHIC1 CHMP5 CHN1 CHODL CHRM3 CHRNA3 CHRNB1 CHRNB2 CHST15 CILK1 CITED1 CKMT1B CLASP2 CLCN3 CLCN5 CLIC1 CLIP4 CLMN CLMP CLPTM1 CLSTN2 CLTA CLU CLYBL CNGA3 CNIH2 CNKSR2 CNOT4 CNR1 CNTLN CNTN1 CNTN2 CNTN5 CNTNAP2 CNTNAP4 COCH COG6 COL6A1 COLGALT2 COPG2 COPRS COPS2 COPS9 CORO7 COX17 COX18 COX5A COX6A1 COX7A2L COX8A CPAP CPNE3 CPNE4 CPSF2 CRABP1 CREB3L2 CREB3L4 CREB5 CRH CRIM1 CRIP2 CRTAP CRYBG3 CRYL1 CSAD CSMD3 CSNK2A2 CTNNB1 CTNNBIP1 CTNNBL1 CTSF CTTNBP2 CTXN1 CUL2 CUTA CUX2 CXCR4 CXXC4 CXXC5 CYB5B CYC1 CYP51A1 DAAM1 DAB2IP DACT1 DCDC1 DCLRE1B DCP1A DCTN5 DDC DDI2 DDT DDX24 DDX3Y DDX50 DECR1 DEK DENND10 DENND1B DERA DET1 DHFR DHX9 DIMT1 DIPK2A DLC1 DLG3 DLG5 DLX1 DLX2 DLX5 DLX6 DMRTA2 DNAAF4 DNAH14 DNAJB1 DNAJB12 DNAJC12 DNAJC15 DNAJC30 DNASE1 DNER DNM3 DNMT3A DOC2B DOK6 DPF3 DPYD DSTN DTNB DUSP1 DUSP16 DUSP23 DUSP4 DUSP8 DYNC1I1 DYNC2H1 DYNLL1 DYNLT2B DYRK4 E2F6 EBF1 EBP EBPL ECEL1 EDEM2 EDIL3 EEF1AKMT1 EEF1AKMT2 EEFSEC EFHD2 EFNA5 EGLN3 EGR3 EIF3K EIF4E3 EIF5 EIF5A ELAVL2 ELAVL4 ELK4 ELMOD1 ELOB ELP4 EMX1 EN2 ENC1 ENO1 ENO2 EPB41 EPB41L2 EPB41L4A EPCIP EPHA5 EPHA7 EPHB3 EPHX1 EPM2A ERC2 ERF ERG28 ERGIC1 ERI2 ETFA ETFB ETNK2 ETV2 EXOC8 EYA1 EZR F12 F2R FAAP100 FABP3 FABP6 FABP7 FAHD2B FAM133B FAM162A FAM53C FAM89B FANCL FANCM FASN FAT3 FBRSL1 FBXL15 FBXL5 FBXO2 FBXO22 FDXR FGD1 FGF12 FGF13 FGF2 FGF9 FIGN FILIP1L FKBP1A FKBP3 FKBP7 FLRT2 FLRT3 FMR1 FOSB FOXA1 FOXA2 FOXP1 FOXP4 FRA10AC1 FRAT1 FRAT2 FSAF1 FSBP FSIP2 FSTL1 FSTL5 FXR2 FYN FZD1 G0S2 GABBR2 GABRG2 GABRG3 GAD1 GADD45B GAP43 GAPDH GAS1 GAS6 GATD1 GBX2 GGH GID4 GLI4 GLRA2 GNA12 GNAI1 GNAL GNB3 GNG12 GNG5 GNG8 GNPDA1 GOLIM4 GPALPP1 GPC2 GPHN GPI GPR22 GPRASP1 GRAMD1B GRB14 GREB1L GRIA4 GRID2 GRIK3 GRK5 GSDME GSPT2 GTF2F2 GTF3C3 GUCY1A1 GUCY1A2 GXYLT1 GYG2 GYS1 H1-0 H2AC6 H2AC8 HAUS4 HBP1 HEATR5A HECW1 HEXIM2 HID1 HIP1R HK1 HK2 HLA-A HMG20B HMGCS1 HMGN2 HMGN3 HMOX2 HNRNPD HNRNPH2 HNRNPM HNRNPUL2 HOMER2 HOMER3 HP1BP3 HRAS HRC HSD11B1L HSD17B10 HSF1 HSPA12A HSPA14 HSPB1 HSPH1 HTT ICA1 ID4 IDH3G IER2 IER5L IFT22 IFT25 IFT46 IFT57 IFT74 IGF2BP2 IGFBP2 IGFBP5 IGFBPL1 IGSF21 IGSF3 IGSF9 IL1RAPL1 IMMP1L IMPACT IMPDH2 INSIG2 INSYN1 IQCE IQGAP1 IRF2BPL IRX3 ISLR2 ITCH ITGA6 ITGB1 ITM2C JAK1 JAK2 JARID2 JPH4 JUN JUNB KATNA1 KCNB2 KCNC2 KCNH7 KCNJ3 KCNMA1 KCNN2 KCNQ2 KCTD1 KDM5D KIAA0930 KIAA1191 KIAA1328 KIF1A KIF22 KIF5B KIT KITLG KLF12 KLF8 KLHL1 KLHL23 KLHL24 KLHL29 KLHL32 KLHL35 KPNA2 LAMA1 LAMP1 LAPTM4A LAPTM4B LARP6 LBH LCA5 LCLAT1 LDHA LEF1 LEMD1 LETM2 LETMD1 LGALS3BP LGR4 LHX1 LHX2 LHX5 LHX9 LIMA1 LIN28B LIN7B LITAF LIX1 LMO1 LMO2 LMO3 LMX1A LMX1B LNPK LPAR4 LPCAT4 LPP LRBA LRCH2 LRFN5 LRIG2 LRP1B LRRC20 LRRC4C LRRC55 LRRN1 LRRN3 LRRTM2 LRTOMT LY6E LYPD1 LYSMD4 MAB21L2 MACIR MAF MAFF MAGED2 MAL2 MALT1 MAP1LC3A MAP2K3 MAP3K20 MAP3K4 MAP3K9 MAP6 MAP7 MAP7D3 MARCHF1 MARCHF5 MAST4 MBTD1 MCC MCCC2 MCTS1 MCUB MED22 MED31 MEF2C MEGF8 MEST METRN METTL26 MFAP2 MFF MGST3 MICOS10 MIDN MIF MIX23 MMP16 MMRN1 MNAT1 MPC2 MPND MRPL23 MRPL28 MRPL3 MRPL30 MRPL48 MRRF MSL2 MSN MT-ND5 MTAP MTFP1 MTHFD1L MTURN MTUS1 MVD MXD4 MXI1 MYL6 MYT1 NAB1 NALF1 NAPB NARS2 NAV2 NAV3 NCALD NCAM1 NCAN NCAPG2 NCS1 NDFIP1 NDST3 NDUFA11 NDUFA13 NDUFAF5 NDUFAF7 NDUFB1 NDUFB10 NDUFB7 NDUFB9 NDUFC2 NECAB1 NECAB2 NECTIN1 NECTIN3 NEDD8 NEFH NEK7 NES NEUROD1 NEUROD4 NF1 NHLH1 NHP2 NHSL3 NICOL1 NIP7 NIPSNAP1 NIPSNAP3A NKAIN3 NKD1 NKX2-2 NKX6-1 NKX6-2 NLGN4Y NMB NME2 NME3 NME5 NMNAT1 NMRK1 NNAT NOSIP NOVA1 NPC2 NPDC1 NPHP1 NPM3 NPTXR NR2F1 NR3C1 NR4A1 NR4A3 NRARP NRCAM NRIP1 NRN1 NSD1 NSDHL NSG1 NSUN4 NSUN6 NTM NTMT1 NTNG2 NTRK3 NTS NUBPL NUDCD2 NUDT10 NUP37 NXPH4 OARD1 OBSCN OGFR OGFRL1 OLFM1 OLIG3 ONECUT1 OPA1 ORMDL2 OSBP2 OSBPL10 OSGEPL1 OST4 OSTF1 OTUD4 OTULINL OTX2 P2RX3 P4HA1 P4HA2 PACRG PAG1 PAIP2B PAK1 PAK2 PALM2AKAP2 PAM PAM16 PAPPA PAQR7 PARM1 PARP2 PAX5 PAX6 PCBD1 PCBP3 PCBP4 PCDH10 PCDH17 PCDH8 PCDH9 PCDHB5 PCDHGB6 PCOLCE PCSK1 PCSK2 PCSK5 PCYOX1 PDAP1 PDCD4 PDCD7 PDCL3 PDE1A PDE4A PDE4D PDE9A PDK3 PDLIM4 PDZRN4 PEF1 PELI1 PERP PEX6 PFDN2 PFKL PFKP PFN1 PFN2 PGAM2 PGAP4 PGK1 PHACTR1 PHF8 PHGDH PHLDA1 PHLDA3 PHOX2A PHOX2B PHPT1 PIBF1 PIK3C2A PIK3IP1 PIN1 PISD PITX2 PKIB PKM PKP4 PLA2G4C PLAGL1 PLCB1 PLCB4 PLCL1 PLCXD3 PLEKHA5 PLPP3 PLPPR1 PLPPR3 PLPPR5 PLXDC2 PLXNA1 PMEL PMS1 PNKD PNMA3 PNMA6A PNO1 POFUT4 POGLUT1 POLD2 POLE4 POLK POLL POLR2L POLR3H PON2 POU2F2 POU3F1 POU3F3 POU4F1 PPID PPM1K PPP1R14B PPP1R17 PPP1R9B PPP2R3B PRADC1 PRAF2 PRAG1 PRDM6 PRDM8 PRDX1 PRDX4 PRDX5 PREX1 PRKACB PRKCE PRKCZ PRPF40A PRR5 PRTFDC1 PRTG PRUNE2 PSAP PSENEN PSMA2 PSMB7 PSMC5 PSMD8 PSMG1 PTGES2 PTGR1 PTMS PTPN5 PTPRD PTPRG PTPRJ PTPRK PTPRM PTPRN PTS PURG PWWP3A QTMAN RAB27B RAB30 RAB31 RAB3B RAB3D RAB3GAP2 RAB6A RAC3 RAD17 RAD50 RAE1 RAI14 RALB RALY RANBP17 RAP1GAP RAPGEF2 RASGEF1B RASL10B RB1 RBBP5 RBBP8 RBFOX1 RBM3 RBM33 RBM48 RBM7 RBMS1 RBP1 RDX RELN RFTN1 RFX7 RGMA RGS12 RGS16 RGS20 RGS4 RGS7BP RGS8 RHOU RIC8A RIMOC1 RIN2 RIPOR1 RIPOR2 RIPPLY2 RLIG1 RNASET2 RNF114 RNF122 RNF144A RNF157 RNF2 RNF212 RNF24 RNF44 ROBO2 ROMO1 RPH3A RPL39L RPL41 RPN2 RPP25 RPS26 RPS27L RPS6 RRP9 RSRC1 RTN1 RTN4RL2 RUNX1T1 RXRG SACS SAFB2 SALL1 SALL3 SALL4 SAMD5 SARS2 SAT2 SAYSD1 SCARB2 SCD SCG2 SCG5 SCHIP1 SCLT1 SCN9A SCRT2 SCUBE1 SDC2 SDCCAG8 SDK2 SEC11A SEC24A SELENOK SEMA3A SEMA3C SEMA4G SEMA5A SEMA6A SEPHS2 SEPTIN7 SEPTIN9 SERF2 SERP1 SERP2 SERPING1 SERPINI1 SERTAD1 SESN3 SFRP1 SGCZ SH3BGRL3 SH3GL3 SH3GLB2 SH3RF3 SHANK2 SHC1 SHC2 SHC4 SHD SHH SHISA2 SHISA9 SHLD1 SHMT2 SHOX2 SHTN1 SIAH2 SIAH3 SIGIRR SIM1 SIPA1L1 SIPA1L2 SLC1A6 SLC25A12 SLC25A53 SLC2A1 SLC2A11 SLC35C1 SLC35F3 SLC35H1 SLC39A6 SLC4A7 SLC5A7 SLC75A1 SLC8A1 SLCO5A1 SLF1 SLIT1 SLIT3 SLITRK1 SLITRK6 SLU7 SMAD1 SMAD2 SMARCAL1 SMIM10L1 SMIM14 SMIM19 SMPD3 SMYD3 SNCA SNRPA1 SNTB2 SNX11 SNX16 SNX17 SNX24 SNX3 SNX32 SOAT1 SORBS2 SORCS2 SOX11 SOX13 SOX14 SOX4 SOX5 SOX6 SOX9 SPATA33 SPECC1 SPEF2 SPOCK2 SPRY1 SPRY2 SPSB4 SQLE SRF SRGAP1 SRGAP3 SRPRA SRSF12 SS18 SS18L1 SSBP2 SSH2 SSX2IP ST6GAL2 ST8SIA4 STAMBPL1 STC1 STIM1 STK25 STK33 STMP1 STX17 STXBP5L STXBP6 SULF2 SUMO2 SUSD4 SVBP SVIL SVIP SWAP70 SYBU SYMPK SYN1 SYNJ1 SYT4 SYT7 TACC1 TAFA5 TAL2 TALDO1 TAOK3 TAPBP TARS1 TATDN3 TBC1D5 TBCB TCEAL6 TCEAL7 TCF7L2 TCTN1 TENM2 TENM3 TENT2 TENT5A TES TESC TFAP2D TFAP4 TFDP2 TFG THAP1 TIFA TIMM21 TIMM8A TIMM8B TIPRL TMA7 TMEM126A TMEM130 TMEM132A TMEM143 TMEM150C TMEM163 TMEM178A TMEM18 TMEM184C TMEM198 TMEM256 TMEM38B TMEM69 TMEM74B TMSB4X TNFRSF19 TNKS TNNT1 TNPO1 TNR TOB1 TOX2 TOX3 TP53BP1 TP53BP2 TP53I11 TPBG TPI1 TPM3 TPR TPT1 TRAM2 TRAPPC2L TRAPPC5 TRERF1 TRH TRIB1 TRIB2 TRIB3 TRIM16 TRIM2 TRIM52 TRIM66 TRIM71 TRIM9 TRIQK TRMT13 TRMT9B TRPC1 TSPAN17 TSSC4 TSTD1 TTC19 TTC27 TTLL7 TTN TUBA1B TUBA1C TUBB2A TUSC3 TXN TXNDC16 TXNDC17 TXNIP TXNL4A TYMS UBE2D4 UBE2E3 UBFD1 UBL5 UCHL1 UGGT2 UNC13A UNC13C UNC5B UNC5C UNC80 UNCX UQCR11 UQCRQ URI1 USP3 USP9Y UTP23 VAMP4 VAT1L VEGFA VGF VOPP1 VPS8 VRK3 VSNL1 VWA5A WDR1 WDR37 WDR45 WDR53 WDR6 WDR77 WDR86 WDR89 WIZ WLS WNT7A WNT7B XPC XRCC1 YME1L1 YWHAE YWHAZ ZBTB45 ZBTB48 ZC3H8 ZCCHC2 ZCCHC7 ZDHHC15 ZDHHC22 ZDHHC4 ZFHX4 ZFP36L2 ZFP37 ZIC1 ZIC2 ZIC3 ZIC4 ZIC5 ZIK1 ZNF117 ZNF154 ZNF217 ZNF22 ZNF248 ZNF254 ZNF264 ZNF274 ZNF280D ZNF346 ZNF35 ZNF382 ZNF394 ZNF429 ZNF440 ZNF462 ZNF480 ZNF496 ZNF506 ZNF518A ZNF562 ZNF568 ZNF593 ZNF653 ZNF669 ZNF678 ZNF700 ZNF703 ZNF704 ZNF717 ZNF738 ZNF76 ZNF81 ZNF814 ZNF83 ZNF845 ZNF91 ZNHIT6 ZNRF3 ZSCAN18 ZUP1 ZXDB
